Paper: PMC4985659
Gene lists read by software from the paper's tables and supplementary files (Rummagene). Names were converted to human gene symbols, whatever the organism studied; row order is not kept.

Column: srep31690-s4.xls-result-GeneName
Caption: Supplementary Table S3
Genes (492): CIAO3, SCARA5, CDC42BPG, TIGD4, MAP3K14, SYN2, ASGR1, MTSS2, CYRIB, GSK3A, SLC16A13, COL23A1, SHROOM3, PIK3R1, ERCC1, CADM1, NOSIP, STX4, TCF7, SMAD7, ASTN1, UBE2H, NFIB, SRRM4, MSI1, SOCS3, CAMTA1, DACH1, GFUS, SYN1, RPH3AL, FTL, ZFHX4, PPDPF, MYT1L, ADCK5, PRPF8, IRX3, NHLRC1, SGO2, COL27A1, ACP2, TMEM65, ELK3, ESYT3, OTX2, GATA6, HEATR6, APEX1, CREB1, DIPK1B, PUF60, KCNS1, PRKD2, IER3IP1, COQ9, LCMT2, GFRA1, KLF6, TRIP12, BACE1, HES2, NEUROD2, AGL, FHOD1, USP32, ZNF800, UNC5A, CAP1, IQSEC3, ZFX, SHTN1, ZNF469, UNCX, FOSL2, VPS45, CUL3, FOSB, TCF7L1, CACNA1B, POU6F2, AKT3, HAPLN2, ADRM1, PCDHGA3, PNKD, PIGT, ATOSB, MCM7, SNRNP200, ODC1, AP2B1, PCDH1, SPG11, RACK1, NOTCH1, HNRNPF, SH2D3C, RAB10, GPR12, EIF3G, ZIC3, AGBL5, RBCK1, ENSA, NACC2, RNF44, CYP1B1, GYPE, MAP3K5, UCHL5, ONECUT2, ADGRA1, CACNA2D3, GNAL, NRROS, HEXD, ZMAT4, EBF3, NISCH, NR4A3, DNAJC22, SEZ6, LRP8, RBM41, CLK3, CREBL2, ADCY4, LCK, PAF1, TRAPPC10, SSBP4, SLC46A2, ZBTB32, KPNA1, IP6K1, FOLR2, CSNK1G2, PCDHB3, DPF1, GALNT3, APC2, SMAD4, BCOR, ZNF423, ZNF787, DPF2, INTS10, ARMCX4, SPTBN1, CRK, FBXL16, MAPK11, RCN3, RSPH14, ASTN2, BATF, SLC25A23, CBFA2T3, TAF1B, TRPM4, STAT5A, RNF220, CRB1, TTBK2, GSG1, SDE2, HPCAL4, AP2S1, ADA, NAV2, PARS2, ZIC5, CCDC25, RPL36A-HNRNPH2, CTTNBP2NL, EIF5A, CHRNA1, HEY1, MAPK8IP2, AP5B1, TUBGCP6, CLPSL2, IL7, MAP4K3, PCDHB7, LHX4, LRP5, RBP1, ST8SIA3, TNFRSF1B, MCF2L, FIBP, UBL7, SOCS1, TMIE, LRCH1, NOS3, EBF1, UBE2R2, MGST2, ROPN1B, UNC13B, GAP43, LRP2, AEBP2, CIAO2B, CSF1, PAIP2, CCDC6, ZNF444, SNIP1, NR1D1, USP21, RAB20, PITHD1, SLC9A5, SHH, KCNA7, NFYB, SEC14L2, SLC9A1, SLC38A10, PBRM1, FLT1, DUSP5, CETP, PCDHGA2, LOX, RAE1, ING3, ATP5PO, NR3C1, FIGNL2, PDS5A, MBTPS1, DYNC1I2, RPL7L1, ARMCX1, VCPIP1, NAA38, RNF6, FASTKD5, GDF7, RIMKLA, ACADL, METTL8, FAM234B, CLDN5, AGAP2, CEP55, CACNG8, H3-3A, MPPED1, AGPAT1, DNAJC16, PRDM15, FER, EFHD1, TFPT, HPCA, ZIC2, TLE3, CCDC22, KIF12, SH3GL2, RTKN, RAP1GAP, MDH1, ANKHD1-EIF4EBP3, EIF3D, STAC3, SPTY2D1, UBTF, BCL9L, BICD2, BHLHE40, STYXL1, IFT57, FHIP1B, ANKS1A, TENT5A, UQCRQ, SYNGAP1, TMEM69, CCDC71, NXN, ZNF768, ZNF232, AMER1, GSC, SATB1, NFATC2, PTHLH, NEDD4L, SPACA6, SF3A3, ZFP36, ZNF512B, WNT10B, IFT81, NAV1, KXD1, CTNNAL1, TBX2, PHOSPHO1, UBALD2, BTF3, KCNC1, DNAJC2, SSPN, SATB2, MRPL17, XKR6, RAD50, MSMP, CTR9, NUCB1, UBE2N, TMED5, UGDH, KCNQ1, MGAT2, EDEM3, LIPA, NGFR, BLMH, ACVR2B, UTP11, GOLGA5, DLL4, ADAM19, MRPL14, MYF5, TSPAN5, NR2F2, RBM5, ADAM33, SNAPIN, SPSB3, RIMS3, HES5, ASH1L, RAD23A, PDGFB, XPO5, CDC42BPA, EPHA6, AQP11, GRM2, NPTX1, PHF12, INHBB, SPAG9, RSPO3, CACNA1A, RNPS1, AGBL4, PTGR3, NCOR2, MAP3K9, TMEM222, NUP160, CATSPERQ, ARPC1A, CEP170B, EDIL3, GABPB1, PIP5K1C, JAK3, PMEPA1, JAK1, PSMD2, FOXL2NB, STOML2, TRIB1, ZNF598, BIRC6, DUOX2, NPTX2, GNL1, HOXB4, GABBR1, PRKD1, DDA1, ITGA2B, TECTA, PSMC6, POU4F2, MYO9B, BCL3, ZDHHC5, MAD1L1, RERE, ROBO3, CSNK1G1, E2F4, ZNF541, UCK2, LMX1A, TSPAN12, EXTL3, NSRP1, OTX1, TCF4, MMP14, SH3BP1, SEMA6B, HPSE2, CCDC54, ERP44, ANKRD9, FAM50B, SAT1, GNA12, KCNJ2, CELSR2, GPD1L, C2CD3, UBOX5, NLGN2, EHD1, HOXC9, SMCR8, MPI, NPBWR1, PIM2, SSBP3, MMP28, RNF122, LSR, MAGI1, KDELR1, APOM, TFEB, CHST11, DNAJA1, WDTC1, DOC2B, ZNF24, SERGEF, SERINC2, LMNA, GNAT1, ARHGAP21, SLITRK5, CHRM1, SHANK3, YDJC, GIGYF1, OVOL1, MFSD12, ZNF585B, VPS51, CHST13, CADM3, SIM1, SACK1H, PAX2, TRAPPC14, PRR3, SET, LOXL4, HMG20B, FAM78A, SH3BP5L, NWD2, ZNF446, TRAF7, VRK3, SZT2, LRCH4, GGT7, ZNF362, MAP3K6, LYPD6, RAB34, ARPC5L, TMEM125, DLGAP2, DISP3, GCM2, SCO1, FLT4, ERI3, SLC16A3, GTPBP2, PAN2, CBX4, POMC, C2orf42, YY1AP1
